Paper: PMC4823323
Source: Rummagene, which extracts columns of genes from supplementary tables. Genes are given as human symbols even where the study used another organism, and not in the table's order.

Column: 40262_2015_Article_328.nxml--Unnamed_2
Caption: They also mediate the absorption, distribution, and excretion of a large number of drugs [**1**]  Nomenclature of human membrane transporters: selection transporters discussed in this paper [source: NCBI Gene (http://www.ncbi.nlm.nih.gov/gene)]NameABCB1ABCC2ABCC3ABCC4ABCG2OATP1B1OATP1B3OATP2B14F2hcOCT1OCT2OAT1OAT2OAT3PEPT1MATE1MATE2-KFAAHADRB2HPT1
Genes (16): FAAH SLCO1B1 ABCC4 SLC15A1 SLC22A7 ABCG2 ABCB1 ABCC2 SLCO2B1 CDH17 ABCC3 SLCO1B3 SLC47A2 ADRB2 SLC22A8 SLC47A1
